Paper: PMC12549544 (part 2 of 3)
Source: Rummagene, which extracts columns of genes from supplementary tables. Genes are given as human symbols even where the study used another organism, and not in the table's order.

Column: mmc2.xlsx-TY_D1_VS_D7-Name
Genes (2255): ISLR2, TMEM62, RSAD1, CFAP90, LAPTM5, CTTNBP2, TRMT13, HTR1A, LEKR1, ATP6V1E1, SDC4, FGF1, OC90, FCSK, NIM1K, TPM1, TNNT3, MAPRE2, MOCS1, MDFIC, CCDC27, SYNE2, FSD1, SC5D, RAI2, BLZF1, PALS2, SMYD1, FANCM, ZNF385A, PAX3, PRDM1, EIF1B, MYOZ1, CKS1B, HLA-DMA, SUGCT, SULT1E1, COL4A6, FCHO2, SFTPA1, NHS, CARNS1, KIF25, ANKRD49, UIMC1, PCDH8, SFSWAP, RNFT1, RAVER1, BRD2, TMEM120A, PHKG1, ALDH2, PLCH2, MYO3A, INPP5J, REEP2, PANX1, PRMT1, C8orf82, RAB3A, KCNC2, PLXNA4, HPD, MRC2, SPOCK1, FGGY, RASSF7, ADCK2, AKAP8, ANKRD9, LMO7, SDR42E1, FNIP2, KLF7, UNC45B, CHAC1, LHCGR, ZDHHC8, SHPK, SPR, MDH2, SRCIN1, EEPD1, ENTREP2, HABP2, SDF2, PRC1, TRIM62, CACNA2D4, GBA2, SYT10, ACY1, DNAH3, PHYH, PRKCH, TAL2, UBE2V2, ZDHHC2, CORO6, FNTB, DHRS7C, FASN, IFT74, TINAG, ADAMTSL5, CAP2, PANK4, NRN1, CYCS, SLC5A1, ATP1B4, ARHGAP28, CYP51A1, CALM1, WFIKKN1, FRMPD3, SNX24, KLHL25, CELSR3, DPT, KNSTRN, GPR37, MTCL1, RFLNB, SLC22A4, TMEM243, SULF1, LRRC70, MRPS14, KLHDC8A, CARD9, SH3RF2, TRPM8, ZMYND11, ARF1, CCBE1, RNF10, SLC35F3, KCNIP4, WNK4, TEX9, LAMB3, KIFC3, KIF20A, ANKRD26, PCLO, SLC26A4, KLHDC1, ATP5MC3, F11, CENPA, GABRG3, CD24, AGBL5, TTL, BAG3, MUSK, RPS6KA5, ASB14, ABLIM3, C1QA, FOXP2, SLC47A2, NKAIN1, HSPA4L, NUBP2, CCDC124, NEU2, COMMD3, TLR5, CHGB, EI24, SLC6A2, ANAPC11, PDZD7, IMMP2L, ADAP2, TPM2, OGT, COPS4, ATG9B, AMBP, CEP128, CACNG1, MTUS1, UBE2Q2, TFEC, GREB1L, ACAA2, STEAP2, KIF9, TNNI2, NIPSNAP3A, RASGEF1B, TAF1B, HFM1, KCNB2, DNAJB9, UNC5D, HMG20B, ATP6V1C1, WRAP73, TTLL13, WIPI1, SLC47A1, USP46, PLCD3, CUL5, KCNQ1, RNASEL, RAB26, ALDH1L2, DSCC1, JAK1, SCD, ABRAXAS1, AGBL1, FBLN2, ELFN1, SREBF2, BRINP2, CEP89, TAGLN, GAMT, CSMD2, FBXO5, SETBP1, HK1, GIPC2, GSK3A, NOS2, MDGA2, MAFG, DSCAML1, ANGPTL4, TPI1, GPR139, MLN, SFI1, KLHL38, ASAP3, DRC7, UNC80, PTPN21, ZNRF2, ANAPC16, TLE2, MYOC, FBXO40, SLC35E4, EPDR1, EAF2, ERICH3, GRHPR, SPTBN2, PDK4, NSDHL, SPATA4, JMJD6, CNTNAP1, VWA5B1, TRIM29, LRCH1, MLNR, GLO1, ABCA5, ZNRF1, SIMC1, CYP17A1, ZCCHC8, CAB39L, HELB, RPA3, MFN2, ACYP1, VNN2, IGSF10, MRM2, MELTF, C2CD4C, PSMB2, GOLM1, FRMPD4, UBASH3A, KRT7, PLA2G4A, SUGP2, PHYKPL, JCHAIN, KRT80, DNAAF1, GRB14, CASQ1, SYP, LCA5L, MIPOL1, KCNJ2, BICD1, GPHN, DSP, EML5, AP3S2, CEP250, SLC45A3, XBP1, SF3B6, STXBP3, PPFIA2, SLC35F1, P2RY6, SLC2A10, ZP4, PTPRQ, RBPMS, GALM, TTC21B, INKA2, RAB41, COL1A2, WNT2B, TTPA, BAIAP2L1, CFAP92, UMAD1, RFX4, CHDH, MYO5C, ME1, HS3ST3B1, RD3, PPIP5K2, FAM13C, DBNDD2, PRMT2IP, FABP3, PDE12, AASDH, HSP90AB1, APOA1, SRR, ACSBG1, AMPD1, KAT6B, NCS1, MLF1, GABBR2, MCC, JPH1, ARTN, HIGD1C, CHRNA4, TIMD4, JMJD4, FAP, TRPV1, SORT1, CAMK2G, CLIC5, NOS1, LRRC71, MTFR1L, PEBP1, SCN1A, ZMYND12, TSHZ3, PROSER1, WDR31, CFAP91, DUSP1, ZNF365, KLF11, TOM1L1, KIF21A, SVIP, MRPS6, RSPO3, GRIP2, B3GNT9, PLA2G12B, SLC16A14, SCYL3, AANAT, COL19A1, QPCT, NT5C2, RINT1, PACRG, SLC26A11, FIGNL2, SNX29, CRH, GRAMD1B, USP33, HPGDS, EXOSC6, MVD, KXD1, HENMT1, FKBP4, MID1IP1, PLPPR4, MAP1B, PSCA, TUBA4A, MEX3A, ZDHHC16, IFI27L2, CPLX2, SLC35B1, TCEA3, ESR1, SLC60A2, BCAN, TMEM255A, BRICD5, PFKFB4, MSRB1, PRRX2, WDR24, LITAF, DEGS2, MYL6, G0S2, TCEA2, TMOD4, GDAP1, SLC25A17, TRAP1, FARP2, SEMA3B, ZBTB38, ARIH1, CD48, ITIH5, RPGRIP1L, NRG3, RASA4B, PXN, DHCR24, MAN2A2, MYCBPAP, AQP11, CAMK4, FNDC5, POLG, CCDC157, COL6A2, SLC2A12, COLQ, ABHD2, RFX2, MRPL35, ZFYVE26, NOTUM, PADI2, SMPD2, UNC13C, COX14, ANLN, ATP2B2, PGK2, ENG, CITED2, MARCO, IGSF9B, CRKL, ADIPOR1, TUFT1, PSMD1, POFUT3, MAN2B2, SLC2A8, SPRN, RHOV, LRRC4C, PTP4A1, RBFOX1, GLDC, SEC61G, TMEM131L, NRGN, MYF5, ATF4, ROS1, HSPH1, NT5C1A, PPP1R2, CCDC142, UBE2G1, KLHDC8B, DNASE1L3, EML1, POLR2L, TARP, DNAJB2, COX17, VIM, HTR4, MAP6, GPD2, HDGF, GABRA1, PEBP4, IL13RA2, VCP, TSPAN7, SLC24A2, RASL12, C1QTNF5, ABHD17B, PPP1R3D, PPDPFL, SHISA8, PSMD4, GGPS1, CNIH1, L3MBTL1, CD38, TUBB3, ARF6, JAKMIP1, RASL10B, MAP10, TPPP, MYL1, KCNIP1, FBXL22, UEVLD, TMEM132C, TSNARE1, OTULIN, DNAJA1, KBTBD11, CCNB3, TMEM38A, PNPLA3, COL14A1, ERICH1, SNCB, ALK, DAAM1, MEGF11, NBEAL1, SLC6A6, GNG10, TSPAN13, CDKN1A, ZC3H12A, TUBAL3, KYAT1, ACSBG2, EML6, WWC1, DNAJB1, BTBD17, PPFIBP2, TMEM130, GNG2, SMIM29, GJA1, RDH10, HERC4, BOLA1, MIGA2, ERCC8, KHDRBS3, CLRN1, GPR20, GPD1, L3MBTL3, TUBE1, DCPH1, LGALS2, LSMEM1, CAMK2A, SLC12A5, BTBD6, ATP9B, PPP1R3C, NTSR1, TRIM36, CDPF1, SHISA9, LPAR3, AMPH, LAMP3, SMOX, OTOA, FABP1, BMERB1, ST8SIA6, MSANTD1, PIP5K1B, HMGCLL1, ANKRD66, RBM43, ENO4, OLFM1, MYOM1, NCKAP5, NKIRAS1, DPYSL3, CBARP, PERCC1, CCDC69, GABRB2, RPRD1A, DNAJC6, CCN4, ATG101, ADORA2B, FST, TUSC3, NRP2, CEP85L, JMJD7, STX11, AHSA1, LINGO1, SV2B, NR4A3, LGALSL, FAM184A, CNOT11, IGDCC4, SLC25A4, GNAZ, CCT2, TMPRSS7, FAM167B, CPZ, ITSN2, CUBN, GLIPR2, KERA, TNFRSF25, KBTBD13, ZC3H12D, PLK1, ZDHHC23, NAV3, ASPHD1, KCNMB4, LUC7L3, SLITRK1, DYTN, CRCP, ASB1, RASA2, STRBP, TST, HTATIP2, TMPRSS13, PLSCR5, ALG6, M1AP, KCNK7, CFAP263, ST6GALNAC5, GSN, GPC5, WWP1, REPS2, LDHB, CASP2, WDCP, SYT1, HYDIN, MAPKBP1, CMKLR1, TMEM183A, SH2B2, GSPT2, HHIP, AHCY, CDKN2A, BTBD1, ALPL, CHRNG, SIAH2, RMND5A, GSE1, THUMPD1, CRYAA, JADE1, MB21D2, MAML3, KLHL22, CPM, ZAP70, FHL3, ZFPM2, MET, MIEN1, ROR2, IGF1, PGAM1, PAPLN, C1QC, HDIP1, KCNK15, PEX19, FECH, ISM1, PFKFB1, DENND5B, SLC16A3, COL4A2, NANS, PPIC, AZIN1, TNRC6C, METTL23, DPEP1, ICOS, GNPNAT1, MATN4, CMAS, UBB, DTNA, DRP2, CDC14A, HEATR3, ADGRG2, DCUN1D5, OSR2, RANBP3L, FTL, FBXL15, PRR35, GJB6, CSAD, RAB17, ITGBL1, UNC13B, PPCS, CEP95, HSPA2, PSMA5, RASL10A, MAP2K6, GPR171, RPUSD2, BMPR2, MYLK3, MYO10, MYBPHL, SAV1, MRC1, CD28, UPF3A, MAST1, NAV2, EPB41L5, NT5C3A, HDAC9, YJEFN3, RASSF3, MDFI, SGPL1, BDNF, XIRP1, GFRA2, PYROXD2, SNX11, ADAMTS13, PRLR, ZCCHC4, CCDC71L, GRIP1, PGGHG, PKP2, NSUN3, CROCC, KIT, PLEKHH1, CHRNA9, CDC20, IAH1, FOS, TMEM151B, PLAC9, PPP1R1B, ST6GALNAC2, CFAP54, HADHA, DNAH5, RUFY2, MRPS16, COL25A1, NME1, DNAJB13, PLCXD3, LANCL1, NDUFAF1, CDH19, OSCP1, CCSAP, SORBS3, RBM47, FEM1A, FMOD, FOXC2, USP6NL, HOXA2, STAB2, SEC14L5, ICE2, SCUBE2, SMCR8, ANKRD1, IL2RA, ARMC7, PUDP, MSTN, VRK1, COL4A1, HAL, FREM1, SHISAL2A, RPS6KA2, MANSC1, CNDP2, AS3MT, SLC6A1, RFX3, SLC25A48, GATD3, PLP1, AHI1, CACNA1C, FBP1, GNPAT, CHAD, MYLK4, STK3, SOX10, AGO2, UBAC1, MYL11, ATP6V0C, SHPRH, CYP7B1, PRKG1, FMNL1, PLXNC1, BMP5, EIF1, NT5DC4, ADIPOR2, ABCC9, PPARGC1A, SYCN, ABRA, CDC42EP2, RACGAP1, HK3, MYBPC2, CARHSP1, EMILIN2, NAA50, CTSC, USP45, C1QTNF8, SAMD8, CCND3, CDKN2C, PARP16, KLHL14, CEP164, ELN, KY, SPARC, TBX18, TUBGCP5, DZANK1, CNGA4, RANGAP1, FOXJ1, NR1D1, SH3BGRL2, ADH1C, NES, PPP1R1C, SUSD4, NDUFA1, MASTL, RNF223, PPP3R1, ILRUN, MT-ATP8, HINT2, ASB12, RPS2, FAM180B, IHO1, BCHE, FAM185A, LRRC2, SOD1, ASB2, THBS4, PFKL, EIF4G1, FMR1NB, CXCR4, IBA57, STYK1, HOMER3, NMNAT3, CCNA2, INSYN1, SCRN3, RAB38, CAPZA2, DNMBP, JARID2, TMEM45B, C8G, MAP3K15, ABCC5, SH3YL1, ITGB1BP1, CAPZB, DISP1, RAB34, FAM181A, RFTN2, ZFAND2A, MYL9, PSPH, NAT9, CHRD, HSPA5, SLC2A5, MTARC1, GSTO2, NTRK3, OBSL1, NR5A2, PPP1CA, CTSS, SRSF5, PPARA, NKAIN3, ZBTB18, CLIP4, LRRC15, IP6K2, TMUB1, FANCE, IL1R1, SPAG17, C1QTNF6, PHC3, SLC43A2, CYP11A1, DCDC2B, IDH3A, ANKDD1A, ASB10, METTL18, LPAR2, FSTL5, TF, STK40, APOOL, ABCG5, ZMYND8, PSMD2, ANKRD22, UMODL1, NRSN1, DISC1, PKLR, ATP13A2, MT-ND1, CHRNB2, GPR12, TSTD1, PODN, NUP42, FARSB, NCOA4, COPS5, PATZ1, COL13A1, COL4A5, COL8A1, TIPRL, PTPN3, PADI3, ABAT, HLF, MBNL1, PCDH10, CXCL14, PKD2L2, FN3K, NELL2, SDK2, PTPRN, IGFBP7, PGF, SRP9, FAR1, DGLUCY, KCNN1, USP40, TESK2, SMAD7, TCF7L1, IQSEC1, C1QL2, CC2D2A, GM2A, CNR1, DNM3, SMC5, UCHL3, MYOM3, PGC, MPZ, GPI, USP2, NDUFA6, CHID1, TSLIG3A, H3C10, RASSF5, DIP2A, PCMT1, SERF2, GJB2, MEIKIN, KCNU1, PRKAB2, PRKAG3, TOX3, PFKM, SLC19A2, HEXA, TNNT2, GSTM3, HACD1, DNAJC9, FBXO9, COL4A4, FAT3, NQO1, MMD2, FITM2, PRICKLE2, COL18A1, RNASET2, KCNH6, GLRX, FHOD1, FERMT2, EMP1, VPS72, ACOT8, CPLX3, SYNPO, ITGB4, MSS51, ENPP3, LSS, PGPEP1L, HGF, CMPK1, CREBZF, ITPA, ADPRH, KCNS2, FKBP14, MT-ND4L, LARP1B, PSMC3IP, PCNX4, NRCAM, SPTSSB, DARS1, PUS10, STC2, TXNDC9, SLC38A6, FAM161B, RAB24, SHISA2, FHL1, GPM6A, CCDC191, PGP, SLC38A7, NPEPL1, SPRTN, AJAP1, FGL2, LAPTM4A, KIF12, GPR158, KIF13A, LNPEP, COA6, MAT2B, CTSZ, CARNMT1, MME, PABPC1L, UQCRFS1, HDAC4, TRABD2A, HEMK1, GPR39, HOXA3, METTL21A, NWD2, HIPK2, KCNJ3, PLAG1, MAP3K8, ZFAND4, GK5, RPP25L, TAPBPL, MINDY3, DGKH, PNOC, PIGL, DCN, COBL, FGF9, DUSP3, FCRL4, BCR, EYA1, TTLL9, CASQ2, ATOH7, IGF2BP2, TMOD2, HADHB, RTCB, PSMD6, SYNPO2, POLR3K, DOHH, MPPE1, MYH7, ERCC6L, KPNA1, GSTA3, AEBP1, TNFRSF11B, PPID, HSD17B10, PSMB1, COMMD4, PPP1R1A, ALPK3, PEX5L, KCNJ12, SLC4A8, ABCF2, BBS12, PSD2, TOB1, QTMAN, ZFC3H1, PHKB, AMDHD1, SQLE, CCDC92, UBE2U, DNAAF4, DAB1, TPH1, NAPEPLD, HSPB9, PLCL2, SEC61A2, MND1, COQ10B, FN1, RNASEK, SH3BGR, PLEKHD1, PITPNM1, MTTP, HK2, GRPEL1, MCOLN3, TGFBI, ELOVL6, ATF7, NINJ2, EDNRB, DMXL1, PLEKHA6, KCNMA1, TNMD, KCNQ2, ABCD2, POMGNT2, DUSP29, ERC2, INTS13, USH2A, SALL4, APOC3, MANF, RHOBTB3, AK1, TMEM200A, EMC6, PPDPF, DPP10, ZFYVE1, CLN6, OGFOD2, GRIN2A, MEOX1, CREB3L1, RASGEF1C, MEF2B, IL12RB2, RRP12, RNF180, MRPL50, GDF10, SLC1A2, SLIT3, COCH, PLBD1, TJP3, PPP2R2C, LRP11, ANKRD10, VAMP1, OBI1, FBXW5, RGS11, BCL6, NREP, HCN1, RAB40B, MPHOSPH9, OSBPL7, CHCHD2, MFAP5, SLC37A1, BRINP3, ANKMY1, RASGEF1A, ENTPD2, COPS3, B3GNT4, LRRC8D, TAFA4, LY86, C8B, PTX3, PSMA7, CLIC3, ANGPTL5, CST3, TRPC5, FERMT1, GRIN3B, SLC25A21, PASK, KMT2E, ATG10, FLVCR1, NHSL3, PDP1, GOT2, RMI1, TENT5B, RAC2, DPH7, ECHDC3, GPT2, NEURL2, CPQ, PROB1, HPS1, PLAA, SCN3A, DPP6, CFAP100, MYO19, PBK, CCDC198, LACTBL1, OXCT1, RHPN1, KCNJ4, TTC39A, COL6A3, COMTD1, LRRC3B, GRXCR2, NRG1, CSRP3, SUGT1, EPM2A, CCR7, SYPL2, UCHL1, DOCK3, USP43, PLN, RAP1GAP2, NADK2, ADD2, IMMT, MEI1, NDUFA8, CD3E, AZIN2, ANKRD29, PPP1R36, SYNE3, CREM, SLC2A11, STAG3, ISLR, GLS2, AGTR1, PPP1R3A, NKX6-3, GPR17, KCNMB1, TTC14, AKAP9, PDE1C, CACNA1B, NXNL1, FRA10AC1, IPO13, BAZ2B, ENKD1, OLFM4, PNPLA6, PTPRZ1, GPR174, TRIB1, TMA16, FKBP8, PIAS3, RNF122, SNX5, CCDC60, DNAH10, SLCO5A1, BLMH, BICRAL, CPN1, KAZALD1, SATB1, UBE2E2, AXIN2, RRAD, EIF4G2, PGM1, PRDM11, AMOTL1, RAB33B, RETSAT, DOCK2, KCNK4, CD300LG, CCDC126, EBF2, SEMA4G, NUDT13, PRSS35, TDRD9, MAP2K3, CA4, SLC35F4, MLIP, PRDX3, TAFA2, CCNT2, HTR1B, ARMC3, HSPB2, SETD7, ATPAF1, ARHGAP44, FAM169A, CSTA, AGTPBP1, ALG13, H6PD, CWH43, GNRHR, TBXT, YTHDC1, ENO2, OXSM, AGTR2, RBMXL1, KCNK10, TMSB15B, DHRS7, GDAP2, VPS37A, NME5, TSHR, MST1, ZDHHC3, CDH6, DLGAP3, SCRN1, CDK5RAP2, CAPZA1, C1QTNF2, CACNA1F, RPH3A, COL28A1, ZNF827, CHODL, MYOG, ITPK1, TBXA2R, HDLBP, ACBD7, SLC6A14, RLBP1, PALM2AKAP2, LRRC49, GABRD, LEPR, CATSPERE, NICN1, KCND2, NPM3, MYRIP, CALCA, PON1, FZD9, VRK2, CROT, KLF5, COL6A1, TRIL, KIAA0753, ACSL4, TSPO2, PRCP, RICTOR, NAXD, ALKAL2, IL1RAPL2, OTOG, LRRN3, ALS2, FGF22, TAF1C, AACS, ABCF3, PCGF3, ALDH5A1, CISH, ARSD, ZMAT4, GARS1, CASTOR2, CCT8, LRRC23, SLC9A2, GALNTL6, BLCAP, TRPA1, PIK3R1, P2RY2, PPAT, KCNQ4, MAP1LC3A, ANXA1, METTL6, OGG1, DRAM1, PAQR7, OAZ1, PAQR3, G3BP1, HSF5, FGFR2, ELMO3, PTPRT, STARD8, C8orf48, CWF19L2, OPTN, SPON1, TAGLN2, TMEM141, WNT4, SCUBE1, TMEM150B, NLGN1, BMP15, CBX7, UNC5A, STBD1, LOXL2, NAB2, AHSG, NTMT2, HOXA11, ACKR2, TPP2, TRPV3, GANC, SLC25A15, TMEM14A, MYZAP, ABHD6, MRPL14, AGPAT5, GGT7, NOA1, SSTR5, YIPF7, APOD, LRP2, NLRP3, GALNT15, CD247, CHST8, CREBRF, CD36, MOGAT1, BCL2L10, RBM38, TMEM144, HAPSTR1, SLITRK3, THBS1, UCP3, DNAJC2, EFCAB10, SPATA7, MPI, SEC16B, OLA1, SLC35H1, ABCA1, SLC7A11, DNAAF6, PAM16, DRC11, FGFR4, PSPC1, TMEM117, CCN3, TRIM45, DAPK2, REXO2, CCDC91, HPX, LRRTM3, RPL3L, USH1C, UROS, NT5C3B, DLEC1, LRRC73, SMIM5, FKBP1A, IRAK2, CADM1, CA2, DCX, F3, LRAT, CCNL2, ABCG1, PYCR1, GDF6, ZNF488, NT5E, TP53INP2, TEX11, PKDREJ, DZIP1, CAST, NPR2, CAPRIN1, ADGRL3, SLC25A34, PCDH9, MAP7, RNF139, SMARCD3, ME3, NAPB, TRABD2B, KCNJ6, RASSF6, SNX3, JPH3, TOX, ETFRF1, UBE2L3, COX7B, SCRN2, SYT2, NRF1, GCAT, KIZ, TMEM132E, VWCE, KCNK2, AMOTL2, FRMD5, CD74, TMEM220, ARMC9, EIF2S2, SLC35G1, TMEM41A, ARIH2, MAPK8IP1, FADS2, SEPTIN5, STK17A, SLC5A11, KIAA0408, ACVR2B, NIN, CMSS1, SYNJ2, DUSP26, SSBP2, PELO, ELOB, DYNLT3, CALM2, HAPLN3, NCAM1, CBLN2, CD9, ANKRD61, RAD50, SLC7A5, CLEC5A, SREBF1, HACD2, PCSK1, LMX1B, ALKBH5, CKMT2, POLG2, EEF2K, TENT5C, TIPE3, ITGA7, BCAS1, CCT4, LUM, POLA2, GCH1, ACTC1, ITGB3, CDV3, PHKA1, PNISR, FRRS1, HESX1, EHD3, HMGCR, DDC, ARHGEF26, CALML4, TRIM71, ADGRB3, MGAT4B, LMOD2, PNLDC1, ANXA13, AMER3, MAP1LC3B, TLL2, NFAM1, RNH1, RALGPS1, CRYAB, PAPPA2, PHOSPHO1, NDRG4, ZNF76, VPS37C, LRRC43, TRPM5, PDLIM5, NAXE, SGMS2, ARFGEF3, CCPG1, FNDC1, PCDH15, CENPO, HSPA8, ASB13, COL3A1, NTRK2, VWC2L, RPLP0, GRIA1, BATF, HAGH, FILIP1L, GLRX2, GRIA2, BUB1B, MAPKAPK3, MYO1A, SLC4A4, MAF1, SMTN, OIT3, CYP3A4, MOK, ARHGAP24, NSFL1C, TGIF1, ACAT2, IQUB, WDR76, IMPDH2, PIKFYVE, HOXB3, LGI2, HACD4, PGR, CC2D1A, NCAM2, PIBF1, PSMG2, FGFR3, WNT16, TPRKB, PTAFR, GAPDH, FURIN, HES4, CETP, ENAH, KLHL4, DGKI, LOXL1, FILIP1, TBX1, RBM3, SLC26A5, OSGIN1, HAPLN2, SCRG1, SEMA5A, P2RX5, PHKA2, PHF14, SYT14, DIPK1A, PDE1B, PSMD8, FAXDC2, MANBA, VSIG4, EPYC, SCOC, NEU4, G6PC1, AGPAT2, FIGN, HEXB, THAP1, IL2RG, ACAD11, SCN1B, SLC25A25, HHAT, STX19, TOM1, SERPINI1, RAB10, MAPK8IP3, ESM1, ABCC6, SCN5A, COL21A1, FAM13B, SLC2A14, GASK1B, THNSL2, PER3, CD164, AGL, CLU, CPED1, OTOS, MBD3, TUBB4B, IMPA2, ZC2HC1A, SLC43A3, POLA1, FRMD7, BPGM, C5AR1, SUOX, BORCS5, C5, PAPPA, OSGIN2, HTR1F, SSX2IP, RPSA2, TRDMT1, GSTA2, GADD45A, CNN2, HSD17B7, SAG, GADL1, SCN9A, PARK7, CCT6A, VSTM4, PIWIL1, NLRC3, BZW2, NID1, NRN1L, TACC2, GNLY, NECTIN4, GRID2IP, HAVCR1, SRBD1, LY96, DELE1, PDE6B, MSMO1, FSHR, STMN3, UBL5, GALNT3, SLC26A9, SLAMF8, PTH2R, SCN3B, MPC2, CCDC18, MECR, PPM1J, CAPN14, TFCP2L1, SPEF2, NABP1, FBP2, TECR, SECISBP2, NHERF1, CDH10, DNAJC16, PSMA1, LRTM2, GSTA4, NEBL, GEMIN2, PGM2L1, PRR33, RARRES1, ASIC4, USP35, OPHN1, PCP4L1, RCAN1, LPAR6, UBXN2A, ATP9A, RBP1, REEP6, TMEM65, SPECC1, NDE1, CHRND, GPR85, MLST8, ASB4, NUDT16L1, KPNA2, TNRC6A, RAB36, XPR1, KGD4, IGSF11, CCDC82, LRFN3, UBE2M, ETV7, FHDC1, PDK2, MMRN1, TEX2, TNNC1, DPP8, IDH3B, SMPDL3A, QTGAL, CYP2D6, CDH8, SARM1, DHCR7, MICAL1, REXO5, LIPA, SLC41A2, MPZL2, CHRDL2, TTC34, PIGQ, LCT, WNT11, MYBPC1, FAM110A, SLC35G2, SLC9A9, ANKRD42, ACTG1, ATCAY, TECRL, SIK1, FBLN5, FBLN7, ZNF106, ASB18, MFNG, GPRC5C, MAT1A, MMP28, RPS27L, COL1A1, FGF5, GPR146, SNTG1, SPAG16, RORA, KIAA0319L, MYO9A, PSMC5, LLGL2, MPP3, FGF4, COX5B, ACADM, TNFRSF6B, TMEM14C, CNTN1, ATP2C2, AGMO, FDPS, FAM131B, ONECUT3, CSF1R, MTMR11, NDRG3, SRPRA, MMP23B, DRC5, CCNG1, FBN1, MMEL1, CSPP1, PCBP4, RNPC3, RGS16, AXDND1, SLC22A15, NMRK2, PTCH2, KIAA1614, PTGS1, SERINC1, PLSCR1, LZTS1, GPR149, SERPINH1, NKD1, MUC2, STEAP3, AFAP1L1, LNX1, ISY1, CERS3, RRAGA, UROC1, MUSTN1, SAR1B, PCBD2, ORC2, ACTG2, NXPH2, HBEGF, SMARCA1, PSMB3, ERBB3, RNF168, BTBD19, PLPP3, ENTPD6, TCTN1, FKBP6, TALDO1, GPR52, ACYP2, PLCH1, SLC25A30, SELENOO, AWAT1, KCNC1, COL20A1, KLF9, ALOX5, FREM2, HSPB7, MTCL2, FDFT1, DTD2, KLHL23, TMX1, IDNK, NDUFAF2, EDARADD, LMO4, TCAP, CFAP43, H2AZ1, NMS, SH3BP4, RD3L, HNMT, DUSP22, CLMN, SFRP4, PM20D2, TUT7, CBY1, NEK1, MAB21L3, STKLD1, DNAI7, SAMD14, IRF8, SMPX, HSP90AA1, YJU2B, ALDH4A1, RHBDF1, RPS6KB2, CTPS2, OAF, DFFB, NCKIPSD, PDCL3, LRRC56, CRYL1, NFE2L1, VEGFD, IGLL1, ELAPOR2, RAI14, UHMK1, GJD2, MRAS, SLCO4A1, B3GALT2, PCOLCE2, PPP1R7, TAGAP, ANO8, LGI1, RHOU, NPHP3, C2CD5, KHDRBS2, CNKSR2, TBC1D8, ITFG1, CLEC19A, MORN3, PRKX, POU6F2, SLC27A6, SCG5, ABHD17A, RHCG, KCTD20, SLC16A9, SLC24A3, MRPL27, TAMM41, RAP1GAP, SLC45A1, MAFA, CLCN4, HOXA4, TIMP4, SLC27A1, NR4A1, RAD51C, XKR6, SNCA, MINDY4B, ALX4, PIGV, COL16A1, MAF, SORBS2, ABTB3, IDE, GNA14, SLC13A4, RHOQ, LRRTM4, PTPDC1, TMC1, SHROOM3, ICOSLG, INSIG1, CENPW, PALMD, HHIPL2, SPINK5, RPGR, SARDH, THSD7A, AMHR2, APBB1, RNASE6, PSMC2, SEC23A, PIGB, ZNF804A, ITGB6, PCBP2, JPT1, B3GALT1, USP14, TAS1R1, MEMO1, PLTP, KCNG3, KIF23, CHPF2, SGCZ, P2RY14, ACACB, ACTA2, NR6A1, SIPA1L2, TTC29, STK32C, SCN8A, MYO1E, STYX, GATC, UBE2N, SPRING1, MAPK8, PAICS, ARGLU1, NT5DC1, COMP, SLC25A47, DYNLL2, IRS2, PRELID3A, PLPPR3, TMEM259, SLC4A7, DNAAF19, RSPO2, WNT1, CAPG, CAMK2B, CTNNAL1, HSPB8, ZNF395, GK2, SLITRK6, MBTPS2, LRRC61, TMEM82, FTO, DIO2, LDHA, SERPINF1, ELOVL5, THYN1, FKBP1B, CHST9, MBIP, TOR4A, TBC1D31, DLGAP2, TMEM171, RYBP, MAPRE1, FUT9, CTH, COL4A3, KCNN2, SLC25A12, CEP131, NEK10, LEUTX, VDAC1, EPGN, PTGS2, GPR160, SNAP91, STARD4, EPHA6, MAGI2, GCM1, GSAP, NOCT, GHITM, HMBOX1, FLRT3, HEPACAM, EDN3, NMNAT1, PI15, HSPA4, PPA1, APOLD1, SESN3, ACSF2, BCAT1, EIF5, G6PC2, CYP27C1, STOX1, PALLD

Column: mmc2.xlsx-TY_D7_VS_D14-Name
Genes (718): DTL, ICOS, TECRL, NRGN, DMC1, MYO1A, SH3BP1, IKZF3, TNNT2, FGF22, ESM1, MYBPC3, TMSB15B, KIF20A, CENPM, NREP, SDR42E1, KNTC1, TOP2A, LAMB4, ALDH6A1, MTBP, KNL1, DHCR24, NDC80, GABRG2, CRYAB, LAT2, ALDH1A1, SERPINF2, BNIP3, NPR3, GPR12, SLC47A2, MDK, KCNIP4, TNFRSF10B, NHLRC1, MTCH1, SYPL2, CDC7, SMPD1, ITK, TMOD1, DGKZ, SLC2A4RG, F10, PDP1, SH2D1A, BCL11B, CIT, BTBD6, TCFL5, SFXN2, DDX4, CDK1, DCUN1D4, CTNNA2, OPCML, SNCG, STEAP3, EGFL6, ATP11B, SLC35D1, SKA3, ATXN7L2, FGF1, FNDC5, NLRC3, CCL17, NXNL1, ABHD17B, CD3E, DYNLL2, MAT1A, CENPL, FOXM1, GRAPL, TEKT1, TTR, STK17A, NT5C3A, ST8SIA6, PLK4, VLDLR, MRPS35, GSTK1, ADM, TFCP2L1, GPR132, CTIF, MCM8, WDHD1, CA5B, FANCI, CENPP, MFHAS1, BLK, MTFR2, CMC4, SGO1, HECW1, BUB1, ADGRG3, CLU, SLC22A23, H3C10, THBS1, FANCC, ACACB, PLK1, SIDT2, OLFM2, CD74, RACGAP1, C4A, CHCHD10, MAF, TCAP, RPUSD1, GIT1, FHL1, RRAS, CEP55, TUBAL3, EMB, MORN4, STAT4, FBXL15, OGN, PSMD2, MTF1, IGF1, NPM3, CTDSP1, PRKCQ, E2F8, BHLHE40, CDC20, ZC3H12A, TFRC, ATG16L1, CNKSR2, SIMC1, NR5A2, NUSAP1, ARHGAP19, CLCN1, ALPK1, ITGB7, RPS12, PIEZO2, DLK1, PRADC1, VPS37A, ALDH7A1, SLC13A4, CXCL12, UBE2U, FBXO5, PSMD3, RGS5, SAXO1, LRRC38, SH3TC1, HMCN1, ADCY2, PNRC1, PLEKHN1, SLC61A1, ALKBH4, CENPW, FAM185A, FREM1, SLC37A1, LHFPL4, TAL2, NEO1, PXK, KIF2C, DCX, IMMP2L, POLQ, B3GALT1, FADS2, PSMD13, IRF9, NTN3, NCAPG, LRFN1, HEXIM1, RNF14, ADAMTSL5, KIF4B, LY75, E2F2, BUB1B, MON1A, ACAT2, LRRC17, GABRB2, TRAIP, KIF24, PAK1, PTGS2, B2M, HASPIN, HBE1, INCENP, KERA, UNC13D, KIF15, TBC1D30, DEF8, HMMR, ZBTB45, LMNB2, CD3D, CD8A, KL, FREM2, BMP7, FGF7, HELLS, CD7, MVD, COX6A1, TMEM132C, PRKG1, TRAF4, COL20A1, RASGEF1C, ACHE, ZZEF1, ATAD5, LAPTM4B, LUM, DMGDH, ZNF365, MARVELD2, ECM1, FANCB, DOC2B, DLGAP5, H1-10, KCNJ6, FOXG1, USP21, GLRX, ENTPD2, HSP90AB1, CKS2, ACTC1, SETD9, PASK, SRD5A2, ZWILCH, PARPBP, DES, PRC1, MCOLN2, CASR, GZMA, RGS7BP, HMOX1, CENPO, NCAPH2, BORA, DEPDC1B, SNX21, DPP7, IKZF1, RPL3L, FHIP1B, BIN2, ABAT, DEPDC1, MYH7B, SAP30L, ADD3, NCAM1, IL21R, TYMS, FAM135B, SPIRE1, WNT5B, H2AJ, TOM1, PLEKHB2, SLC38A2, AMFR, AQP9, HPD, THSD7B, BARD1, ZDHHC23, IPO13, LAG3, KIF11, CCNB3, SCRN2, CBARP, ETFDH, GYPC, CHMP6, MND1, SQOR, NMNAT3, ATF4, TOM1L1, RASAL3, MAP3K6, MYL9, SHROOM3, ARRDC2, GRAP2, ETNPPL, MAK, SH3GL3, POLL, CLYBL, SSBP2, SMC4, USP14, PATL2, GRAMD4, NAXD, PLCD4, STMN1, CLEC19A, FST, PRIMA1, ETNK2, CENPX, RSKR, NPR2, CBX7, ASPM, GMEB2, EYA1, TRPM8, CDC45, TRIM71, TUSC3, LCAT, C1orf74, ISLR2, STIL, TNFRSF25, SERINC4, CYTIP, KIF18B, UBASH3A, TMEM203, EYA2, RHOC, KNSTRN, IFI27L2, NKD1, GJB2, MYO16, RAD51, TMEM106C, DPP6, CDK2, POLD1, METTL3, R3HCC1L, SNTB1, VCP, MCM5, ZNF710, CCL5, CLRN1, NCAPH, PTPN22, CKAP2, VASH2, UBALD1, STRIP2, GMIP, MPP2, AURKA, DLGAP2, SLC6A9, CDCA2, PIMREG, ADAM23, ST8SIA5, CKS1B, LCK, GTSE1, SRXN1, CENPH, SPC25, CD4, ZNF142, BIRC5, SARDH, POLN, NEK2, MIS12, SASH3, PIF1, MAPRE2, CENPN, CNTNAP2, MYOZ2, PBK, ESPL1, EXO1, SHOC1, DRC5, SLC23A3, SOX11, EMP1, CENPK, RFTN2, RUFY3, ACOT13, SLC35F1, CRHR2, TAF11, CENPS, UCHL1, FDPS, DUSP29, EZR, SHCBP1, GPR157, DCLK2, RIMBP2, MOXD1, SLC7A2, MCF2L2, PSMA7, IL11RA, MCM3, PIK3IP1, TFEC, TBC1D22B, SLC4A7, FAR1, MEA1, UBE2T, ANLN, ARHGAP45, ADAMTS19, GSTA4, SMTNL2, OLFM4, ETS2, GRID2IP, KCTD15, DNAJC6, RGCC, CEP135, PCDH11X, ATG9A, CLIC5, MELK, CDA, KLHDC8A, CENPF, EGLN3, ITGB3BP, FLVCR1, TMEM151B, PANX2, SUCLG2, KLHL8, DNAJB2, CHODL, SBK1, IL17RD, LGI1, SLC38A4, PLA2G7, CWH43, CAPN2, CACNG5, AS3MT, JAK3, ZMIZ2, SMPX, SPOCK1, APBB1IP, BRCA1, TNIP1, SCNN1G, PAQR7, HPSE2, SENP8, S100A10, LIMD1, MT-ND6, PSMA3, MATK, CCDC141, CEP131, SH2D4B, M1AP, LRP11, SMC2, VPS37C, MVK, MPP4, PLBD1, CENPI, NRSN1, UHRF1, IL2RB, TAP2, ACSM5, HMGB2, IQGAP3, CENPU, RAB20, TENM2, RPL3, HJURP, PSMD11, NMS, MRAS, GLIPR1, CACNA1H, LRRC3B, METTL23, ZNF831, GATM, CX3CR1, CASTOR2, SLC26A5, MAP2K6, ATIC, PSAP, KIF14, LOXHD1, MAD2L1, ERCC6L, PENK, PALMD, CISH, KIF20B, WNT2B, PRR11, TMEM42, OIP5, SLC9A2, ARHGEF39, CUEDC2, VIT, PRAG1, CBS, CHRNB2, CNR1, ARHGAP22, SLC25A48, G2E3, DNA2, NCAPD3, UBE4B, CREB3, CIP2A, LMNB1, CDKN1A, ADK, RAB19, POFUT3, TAGAP, MCM2, GPCPD1, CDH6, PPDPFL, WSCD1, MAP6, HSD17B2, THY1, GFRA1, S1PR3, KIT, CA2, RAI1, CCNB1, RRM2, TK1, MFGE8, PTPRT, ST6GALNAC3, HACD1, KIF23, PDK2, CD5, TNC, CORO2B, UBTD1, BIRC2, RPS3, DSCC1, SESN3, GADL1, SMG7, PLEKHH3, SLC36A1, SAV1, PTP4A3, CCPG1, NPAS3, MYBL1, PSMD1, APLNR, STMN3, THBS4, CACNA1C, SS18L2, TNFRSF19, CD38, STUM, TRIL, MYMK, TSPAN7, MTHFD2L, CASQ1, FBXL22, ZAP70, POLH, PDRG1, FRMD3, PPP1R12A, SEPTIN12, PKHD1, ADAM12, MXD3, RASSF5, RAC2, TIMCC, NES, GATB, LACTB2, LSS, LZTS2, LCP1, WFIKKN1, YWHAH, DCTD, SLC35F6, STYK1, MPP1, TMEM98, PAQR9, PLA2G4F, GAMT, KCNH7, ZDHHC15, GPX7, SFR1, STOM, SLC31A2, AHCY, PTPRC, CNOT9, HCLS1, TMEM200A, CPAP, CDCA7, LDHB, H2AX, GJB6, TMEM164, TESK1, DIAPH3, CDCA3, PDK1, GZMM, DHFR, CYP27A1, JAGN1, POLE, CENPE, PDE10A, SYTL3, PDE6H, RCSD1, GSE1, AQP4, FMN2, MFAP2, F3, TBX3, CCSAP, DOCK8, ESYT3, AIFM2, NCAPG2, KLHL34, ECT2, TSPAN15, CCL4, PTPN7, SLC27A1, CBX2, SNX17, RHOBTB3, NEIL3, TRAF3IP3, MCCC2, SLC43A3, NUF2, PCDH8, KIF18A, HPS6, NFKB2, OMG, SYNM, ARHGAP30, TTK, KPNA2, C17orf58

Column: mmc2.xlsx-TY_D14_VS_D21-Name
Genes (80): SCN2B, CDC23, FBXL22, CISH, SRXN1, STYK1, SLC7A11, LY6E, EXOSC6, IFI6, RAPSN, HSP90AA1, MX1, BRD2, LHFPL5, THY1, SMTNL2, MYC, LMOD3, S100A10, LRRC39, CCSAP, GYPC, SOX6, ZNF365, CMPK2, GATB, BMF, NPR2, COL4A6, COL4A5, LY86, KLHL24, MYF5, HSPB2, WNT9A, ESR1, EMP1, AGTPBP1, MAP2K6, AIFM2, CHL1, NR1D2, BMAL1, MYOD1, BMP7, KLHDC8B, CLU, DNAJB5, NR1D1, LRRFIP1, HSPH1, FAM181A, PER3, DHRS7C, RERG, HSPA2, MPP1, OSGIN1, CADM3, SAXO1, PPDPFL, MAP3K7CL, UCHL1, KCNT1, UCK2, MAOB, RHPN1, CHD1L, GADL1, PDE4B, SNX8, ANKRD9, GABRG2, ASB2, ACACB, STXBP5L, NXNL1, SLC5A6, SLC25A25

Column: mmc2.xlsx-TY_D21_VS_D28-Name
Genes (12): PITPNM3, ACACB, OTUD1, DCX, HSPB9, EMILIN3, NR4A3, AGPAT2, SCIN, SLC27A1, HSPH1, HSP90AA1

Column: mmc2.xlsx-TY_D28_VS_D42-Name
Genes (193): OTOA, CHRNA1, PRTG, MMRN2, F2RL2, MSC, TEAD4, NKAIN3, DUSP8, SHF, TLL1, EDNRA, ZBTB32, KLHDC8B, PVALB, MCF2L, VSTM4, EMB, UNC13C, TMT1A, MCMDC2, JCAD, PPP1R3C, SLC30A2, NEDD4, PLA2G4F, MECOM, CEBPA, FAM13C, CCN2, GPR17, ASAP2, SYNPO2L, WDR86, EMX2, SLC6A14, CDKN1A, ARHGAP8, KLF9, GADD45A, CEBPD, FGD4, CHRNG, ACHE, COL28A1, SYTL2, COPS2, KCNH6, OLFM2, NTF3, ESYT3, HSPA2, AHCY, FKBP5, SLC22A15, TULP1, GEM, SUSD4, APOLD1, IQUB, FGF14, GUCY1A1, CHRNA4, NEURL2, CYP27A1, VILL, PLAU, ERG, ACKR5, TP63, RBM11, CLDN5, CAMK1, KLHL30, DENND3, FXYD6, TBX15, CITED2, NR1D1, MST1, PPDPF, KITLG, HSPA8, SPINK5, BMERB1, RMDN2, KLF2, MIDN, OVCH2, PIM1, RNF207, CTSO, CFAP54, CCDC66, BGN, HSD17B10, PLCH1, MYBPHL, DES, TPPP3, RPAP3, ACADM, CYP3A4, PDK2, KIT, SLC16A9, LCA5, HSPB9, PITX2, RAP1GAP2, NR5A2, DAO, IFT54, ECM1, PAQR9, RAMP3, MYMK, S1PR3, CCBE1, AKAIN1, SORCS3, RBP1, FGFR3, FABP5, TMCC3, PCDH9, POLR2A, SLC16A3, SIM2, CLRN1, CA4, CDH5, BAG3, CFTR, EOGT, PPARGC1A, FBXL2, AP4S1, CASR, SMAD7, KY, PDE4DIP, NETO1, ITGA1, GREM1, HOOK1, COLEC10, DLL4, PCP4L1, CYYR1, BMP3, DNAJB1, CP, AQP4, PECAM1, GNMT, PATJ, GABRA4, SCG5, KLHL40, RASSF6, KLHL38, NRN1, CRABP2, DOCK9, ANGPT2, ANKRD6, RSPO1, PGR, KIAA0408, SH2B2, ADAMTS18, TNFSF10, RAB3B, HSPB8, CALD1, SYNC, IMMP2L, CYSLTR2, LGALS3, SHROOM2, SLC7A5, SH3BP2, SEMA3F, F5, FOS, RASSF9, LRRC55, TENM1, CCDC69, MND1, CLEC19A, TLR5

Column: mmc2.xlsx-TY_D42_VS_D56-Name
Genes (64): DPY30, SLC16A9, HMGB2, NRG1, MT-ND3, LRRC30, ASIC4, MT-ND4L, ACTC1, EHHADH, KLHL38, BMP5, SORCS3, PPP1R3C, ANKRD66, MT-ND5, DKK3, ID2, SNRPE, YBX1, AGMAT, RPS27A, ZAR1L, BRSK1, CHRDL2, KY, HOXA11, BFSP1, MBOAT2, APOD, PEX11A, BMP3, MT-CO1, NRG3, SIM1, ZBTB25, TUBA1C, MMP13, MT-CO3, NUGGC, KCNV1, ESR2, FAM181A, TIMM10, RGS1, RHOBTB3, MRPL40, STEAP3, ZC3H12A, MT-CO2, CCR9, HTATIP2, NRGN, MSMP, NDUFA1, SMAD7, RARRES2, ALYREF, HABP4, HSF2BP, ACE, ASPA, NPR3, NR2E1
